Paper: PMC3579892 (part 3 of 5)
Gene lists read by software from the paper's tables and supplementary files (Rummagene). Names were converted to human gene symbols, whatever the organism studied; row order is not kept.

Column: pone.0056823.s008.xlsx-Mesenchymal_High_vs_Others-Gene
Genes (1893): NAIP, STING1, LRRC25, THBS2, MT1E, NDN, IFFO1, EPS8, C22orf31, TEAD4, SERF2, CRLF2, CD74, MT1M, CHI3L2, VENTX, NCKAP1L, ZNF703, PLTP, DMD, CD3G, GGTA1, RASGRF2, ACAA2, SH2B2, C2, GUCY1B1, ACVR1, TMEM121, EGFL7, MARVELD1, MXRA8, HSD11B1, NDNF, RELL1, MYLK2, SLC49A3, ACTN3, MMP12, ICAM2, AIF1, PLPP7, DTNBP1, CDK11B, SLAMF7, RETREG1, ITGA4, EGFLAM, ASPA, MAN1A1, PXK, DENND1C, HSPA6, FUOM, CREB3L1, AGBL1, CYTH4, ZBED1, LEF1, DNAJC12, NAPSA, CD63, GADD45B, PDGFRB, ICAM3, RBM6, EXOC3L1, ACTL6B, CPE, C1R, NHLRC3, SIGLEC1, JAK1, ARHGAP25, GNG11, ECSCR, KLHL40, XIRP2, FLI1, MAN1C1, PMEPA1, ADAMTS10, OLFML1, CLEC14A, C8orf48, SCARF2, TMEM230, SYTL2, IL2RA, BAG2, ATP2A1, RGL1, EBI3, JAK3, CYSLTR1, APOC1, ZNF423, ADAM19, DET1, SRGN, MYO1G, DEFA1B, SPOCD1, CXCL9, PZP, PODXL, XIRP1, SLIT3, TRANK1, MLLT1, STARD3NL, ACSS3, POU2AF1, FLT4, ADAMTS16, TMEM255B, SIPA1, MB, WAS, CCL2, CCDC149, ARHGAP31, RTN2, PLA1A, PCSK4, PTX3, S100B, MFAP2, PRXL2C, STEAP1, CATSPER1, CDR2, TSTD2, TIMP1, SAMSN1, GYPC, LHFPL6, TNFRSF4, SIGLEC9, ARHGAP18, TAFA5, ITGA11, C3, SH3KBP1, PDE8B, DOK2, CLEC10A, CAMK2N2, FCN1, DXO, AMBRA1, PADI2, ARL3, RUBCNL, CASQ2, CA3, BEST3, FAM20A, AGAP2, GPX8, ATP6V1B2, NES, RUNX2, PTPRC, ASPHD1, TMEM89, FYN, OGG1, CSGALNACT1, RGCC, ZNF688, VEGFC, ADCY1, LIMS2, PODNL1, RGS2, RETN, MAMDC4, USP17L2, SYNDIG1, EPDR1, OR51G2, NT5E, RPA4, LY96, ERCC2, RHOBTB3, FCAR, ATP8A1, XPNPEP2, HSH2D, CST4, MADCAM1, ADGRE1, BMP1, SYNPO2, CD80, CD1C, FADS3, PDE4DIP, HTRA3, HLA-F, SELE, C1QB, DIO3, KLF2, SMIM3, RERG, S1PR1, PCDHA5, C1QTNF2, PKNOX2, ATP1A2, PRAF2, HSPG2, CAVIN3, SVEP1, FCGR1A, COL14A1, CLMP, SLC2A3, S100A4, UNC5CL, DOK3, NAALADL1, CD14, GIMAP5, VWF, RFTN1, CTDSP1, SPON1, IL2RG, NID2, SEMA3G, FPR2, LINGO1, SERPINA6, LGALS2, ACTA1, RASL12, DLC1, GPSM3, ARRB2, PDE4B, PLOD3, LILRB2, POPDC2, EBF1, SZT2, STAB1, TK2, DENND2A, ADAM33, RASL10A, SPHK1, MYADM, PIP4K2A, ITGBL1, C16orf89, LRRC70, NFATC1, GUCY1A2, LILRA1, CDC42EP3, COL10A1, CD2, ALPL, MAGEH1, RCSD1, NOSTRIN, CDH5, FAM228A, LGI4, NLRP3, PARM1, ALOX5, SLC13A3, CCL4, STMN3, PDZRN3, EXTL2, SFRP4, HIC1, CD99, PLA2G15, MYL4, SELENOM, PCBP4, SLC12A5, GSC, FTH1, TCF4, PIM2, NYX, MYL5, ENPP1, IMMP2L, FCGR3A, DCP1B, ZNF469, CCDC102B, CACNB1, MPP1, RASAL3, TENT5C, SIRPG, RAB13, ANPEP, CILP2, EBF2, RWDD2A, STARD13, CD96, DPYSL2, THBS4, RUNX1, KCNN2, SOCS3, FHL3, HLA-DMA, LAMC1, BICRAL, PRR29, SSTR2, SIRPA, C1QTNF4, ITGAD, AOX1, CLEC4E, LRRN4CL, TNFSF4, ASB16, CCDC8, AOC3, CKLF, FZD1, MS4A6A, SCGB3A2, CREBRF, CPAMD8, TNS2, HLA-DMB, BGN, LAMA4, GAB2, CCL21, KLHL41, MMP23B, HABP4, FAM20C, MAP1A, ADAMTS2, MEF2B, ABCC9, RAB11FIP3, ITLN1, FBLN2, LTBP3, MAGED4B, RBPMS, MYL1, CACNA1B, MMP9, APOBR, MTURN, EMP3, FAM124B, FGL2, ME3, GIMAP8, FGD5, LPL, DNAJC5B, MMP7, BBC3, ANK1, NEK3, CADPS2, PLCL1, KCNMB4, POU2F2, ADA2, CDC42EP5, ITGA1, RGS16, ROR2, ACSL5, TAF6, DISP1, DOCK8, NNMT, CHSY1, TSPYL2, MCM3AP, MPDZ, RECK, MMP14, CHPF2, TIAM2, TNFSF12, DHRSX, PYGM, ARAP1, HJV, CCR5, CYBRD1, TLR8, OR2T2, FGF18, PGAP6, ACVRL1, MCOLN2, ANO5, SLA, ADAMTSL2, INS-IGF2, ARHGDIB, INSL3, CTSK, PIEZO2, MT1A, VASH2, NPDC1, CIRSR, CLEC4A, CCR7, TSPAN9, PRRT1, DES, RBM24, AMPD2, HMCN1, HPCAL1, ANKRD1, PIK3CD, TCEAL7, ENO3, SLC43A1, IL11, TNFSF14, ZNF438, FXYD1, CHN1, ITM2A, PLEKHO2, CNN1, AOAH, DCLK1, SIGLEC12, CRISPLD2, FCER1G, FAXDC2, CD99L2, IL18RAP, FLT1, PTGIS, PLA2G2A, COL8A2, ANTXR1, SMAP2, PEBP4, RAB42, ICAM1, PRDM16, CST7, FIBIN, BCL2A1, RCN3, ADCY4, ST6GALNAC3, PLEKHA4, OTUD6A, DPP4, SLC12A4, HEG1, LILRB4, SHC2, GLT8D2, RGS11, ATP8B4, CCL22, TGFBI, FGF7, ZBTB40, LIMD2, BTK, ARRDC2, PCDH17, P2RX5, TSPAN12, DERL3, MPEG1, TLR1, FARP1, IL11RA, COL4A2, CD247, RASD1, STAT5A, RNF19A, GALNT16, CCN1, OR6X1, ITM2C, NEDD9, EXOC3L2, MYPN, CXCR4, STAC3, FZD2, UBIAD1, GZMB, REX1BD, GLIPR1, TGM2, CHI3L1, ZBTB47, RASA4, MIER2, ATP2A3, KCNE4, THY1, HGF, COL15A1, ADAMTS6, GP9, LGALS12, C5AR1, GLRX, GAB3, ACTN2, IGFBP5, LTBP2, PPP1R16B, STON1, ECM2, CYFIP2, TMEM200A, RADIL, OMD, SHANK3, TFPI, DDN, CREB3L2, GMPR, P4HA2, FZD8, RNF207, GARRE1, GNG2, TRAF5, NTNG2, FABP3, CCDC28B, LHX6, SH3RF3, CRTAC1, GPM6B, CPXM2, CDK14, CMTM7, EVA1A, HLA-DQA2, PDLIM3, TMEM100, DPEP2, WT1, SDSL, GZMH, AP2A2, TCAP, FYB1, CAVIN4, THBS3, EGR3, ZNF331, CLEC5A, TMEM51, S100A13, TNFSF13B, ACP5, PDK4, SGCE, SCRG1, CHRDL2, CNN2, HEY2, ROR1, ADRA2A, ATP8B2, BCL2L11, ZFP36L2, PCED1B, LILRA4, TMEM88, ISLR, C1QTNF6, FERMT3, CLIP3, POU3F2, PRDM2, MYO15B, FN1, EMCN, LOXL2, ALPG, OSBPL5, COL13A1, SIL1, PDE2A, MYH7, FILIP1, ARMC9, OR10H2, ETV6, ZNF239, CST1, COL5A1, WFDC1, SH3PXD2B, IRAK3, CSNK1E, EID2B, APOD, SIX3, DCN, ASB5, RHOJ, CDH11, TMEM174, ENG, NLGN2, GMFG, SYTL3, KRTAP4-12, MT2A, CD86, TSC22D3, POSTN, MUS81, BORCS8-MEF2B, MYOZ2, HSD11B1L, PACSIN1, SIT1, NR4A2, SULF1, GAS6, TNIK, CYP1B1, ASPHD2, C12orf57, IL7R, DAPK3, IGF1, HEXB, PRKD1, ARHGEF6, APBB1, TMEM248, SLFN12, ST18, MMRN2, SASH3, KCNN1, TMEM106A, CD28, EID1, LTB, P2RX7, GDF10, GPR34, ST8SIA4, BHLHE41, SLC43A2, AGTR1, MT1B, OLFML2B, ADGRE2, FGFR1, TBC1D10C, CYS1, CD7, KRT3, CIMAP1D, KIF25, VGLL3, CAV3, PLN, IFT22, SCG5, VIM, RELB, ISG20, CHST12, PLIN2, SPON2, GNLY, GRIK3, CLEC3B, PHYH, CLEC4D, MRNIP, CILP, CHST15, GPHA2, CACNA1C, RAB3IL1, PALM, MAP1S, HTRA1, KIAA1755, PLOD2, PELP1, SERPINE1, PRELP, MYO1F, ADORA2A, ARHGAP4, STARD8, MGST3, PALM2AKAP2, DDAH1, INHBA, TLR7, LAPTM5, TPM1, TPST1, FRMD4A, FGF13, DNALI1, FMNL1, MCHR1, SAMD3, LMOD1, CAVIN1, FAM110B, FXYD7, DPYSL3, CACNA2D4, LGI2, ITGAL, CD52, CRIP1, CLEC11A, FRZB, C4A, NDST3, SMPX, TRIM8, APBB2, MAP3K7CL, S1PR3, PTGFR, TNFRSF8, CCRL2, CYSTM1, GNGT2, LIX1L, AKAP12, RASGRP3, LUM, CCL17, JAM3, PRPH2, IGF2, NECTIN3, C1orf54, MICAL2, PLXND1, PCDH12, LRRC32, RHOH, FAM13A, BRSK1, TBX21, CDO1, CDH15, DPEP1, GFPT2, CD69, SPSB4, MT1G, ANGPTL1, SUCNR1, PLEKHO1, CD3E, MAP3K20, RAI14, DOK1, SPMAP2, NR2F2, SRRM2, LIMS3, CHRDL1, SNTB1, CACNA1G, HAS1, KANK4, ZNF577, N4BP2L1, EHD1, PDPN, ENTPD1, COL24A1, SLC16A4, ADAD1, LZTS1, TNXB, SERPINB9, SFXN3, F8, LMF1, CPA5, ARPC1B, ELN, CLEC1A, HTRA4, PTGER2, SFRP2, LPXN, AIP, WFDC3, C3orf18, SAT2, PGGHG, TIMP3, LDLRAD4, HECW2, RSPO3, APBB1IP, CD3D, TIGIT, PALD1, EPB41L2, CORO6, PDZRN4, TRIO, AQP9, RFLNB, NCKAP5L, DBN1, BMX, CD70, JCHAIN, COX4I2, COL6A3, BASP1, TIPE2, SLC29A1, F13A1, PRKG1, CD81, HES4, MS4A14, ZNF521, IRF4, MYOD1, HLA-DQA1, LRRC2, ITGB1BP2, PDE1A, NREP, CSRP3, LCE2D, MYL11, CD5, NEXN, OXT, EDNRB, GIMAP2, PBXIP1, LILRA2, DNAJC25-GNG10, HERPUD1, GREM1, FAM167B, ARHGAP6, PDE1B, PLK3, FBN1, OSM, SMAD7, APBA2, DACT1, CSHL1, BRI3, SCARA5, ZNF385D, FLT3LG, DNAJC18, TCN2, UPK3A, SLC39A13, PIK3R1, MYL9, NMUR1, MCEMP1, MT1X, PKIG, CABLES1, CXCR3, MICAL1, ATP10A, CYBB, COL12A1, PMP22, CLIC4, TSC22D1, PIGT, EMILIN2, CRIP2, IRF8, PCDHB16, NLRC4, GOLM1, P4HA3, MS4A7, FBP1, SMR3A, IL4I1, KCND2, FCRL5, COL4A1, GPRC5B, ITIH3, WIPF1, MYH8, TAGAP, FNDC1, HTR2A, ZCCHC24, MMP3, KLHL6, IGFLR1, SLC26A8, MSX1, KRT81, NKAPL, PRUNE2, INSR, CSF1, RCN1, ST3GAL6, COL3A1, VGF, PHTF1, ADAMTS17, MSR1, GADD45G, VAV1, CD83, CHST14, RGS1, ABCA6, FLNC, CNRIP1, JADE1, ADGRA2, RASSF1, FNDC3B, ITGA9, SLC7A2, SNAPC2, SOX4, TXNDC15, BHMT2, GBP5, PTK7, CCDC102A, KCTD12, MYBPC2, HSD17B11, GRP, FKBP11, LIPC, BATF3, TNFRSF12A, VCAN, USP4, SCARF1, S1PR4, COL1A2, EMID1, MAP4K1, EVA1B, SNRPN, FCN3, RASSF4, SOD3, PLA2G4C, CALHM2, TMOD1, ZBTB16, CXCL12, ITGA5, AQP1, NRP1, DAB2, LDB2, SELL, IGSF21, OIT3, PDE4A, ESAM, ASPN, HLA-DPB1, MAGED2, MYOG, HLA-DQB1, LTA, OLFML3, GJA5, TMEM47, ADAMTSL1, SKAP1, TCL1A, DOCK11, TFEB, FXYD6, HDAC7, MEI1, LRRC17, HABP2, UCN3, TCIM, IL3RA, HIGD1B, HAS2, C1QTNF3, CRELD1, COL5A2, NOX4, USHBP1, IL18BP, BANF2, ADAM12, COX7A1, ITGB3, LCAT, TIMP4, PTPRCAP, MFAP5, GIMAP4, ENPP2, P2RY10, CBX7, DENND5B, LFNG, GPX4, CFAP61, ZNF683, GBGT1, CCR2, SLITRK4, RIN3, C1QC, KCNK17, FSTL3, SV2B, ZEB2, PALLD, COL8A1, JUND, HYI, PDGFRL, PMEL, CD302, P3H1, AGPAT1, PIPOX, C1S, GGT5, TPPP2, TNFRSF14, PEAK1, GNAI2, CD300A, CLIC5, LRMDA, TLCD5, CD72, PTH1R, RAPGEF1, GJC2, SPATS2L, FGD2, CHRD, HEYL, STEAP2, CCL13, GLIS3, MICU3, OGN, DNAJC1, TNNC1, ADAM8, SLC22A25, SPATA3, ZBTB10, CARD8, PLA2G5, ZMYND15, CADM1, MYO18B, ERMN, CKMT2, GAS1, SLC11A1, ARL4C, PRR16, ANTXR2, MT1F, RIPOR1, MTMR14, HIVEP2, VCAM1, XPC, CYRIA, CADPS, TNNT3, VKORC1, COL27A1, NFATC4, LGALS1, BIN1, FAM89B, PLEKHG2, CFL2, SLC15A3, TBXA2R, LBP, SLC8A1, PTGDR, SMARCD3, SLC38A7, DNAJB5, TXNDC5, LMO2, CFAP119, PLAU, SMOC2, PRRT2, DOCK2, ANGPTL2, TTBK1, ASGR2, GLT8D1, ALPK2, CEBPB, FZD4, TMEM263, SLC17A9, FMNL3, RUSC2, CD33, SGIP1, CRY2, OTUD5, PROKR1, EMX2, IL2RB, FHL5, SCG2, MMP19, ARMCX2, MYO7A, CCL23, TPSAB1, PLCL2, GASK1B, PAPSS2, KIR2DL1, TIE1, DACT3, SUSD6, EBF4, HVCN1, CD248, PTCRA, SELPLG, ALDH1B1, CCL3, SHD, MMP11, NAT14, NKG7, ACAN, F2R, SYDE1, ARMCX1, CDH20, SPAG4, TTC28, ZC3H6, CNN3, IKBIP, SLC27A1, FOXP1, QPCT, AFAP1, MMP1, IGSF6, SYT11, F2RL3, SPARC, SIGLEC7, UCN2, VWCE, ACTG2, ZNF671, SLFN11, HS2ST1, SH2D1A, CEACAM4, AP1S2, HCLS1, TNFRSF9, RTN4RL2, ST6GALNAC6, GDF3, CLEC4G, ADAMTS9, MYOZ1, LY86, EDNRA, KLK15, SYNE1, ACTC1, RGS4, SPN, CFP, FPR3, CD48, VASN, SNED1, HLX, ZNF275, ORAI2, NR1H3, PRM2, KIF26B, DMPK, KANK3, ZC4H2, FMO1, CCPG1, FAM174B, CCN2, TGFB1I1, GRAMD1A, DIXDC1, TRPC6, IVNS1ABP, DPT, PCSK1, DSE, SERPING1, ADORA3, LY75, PCDHB9, NEK6, ANKRD10, ZFPM2, CARD16, TEX29, CD300C, RGL4, KDR, LAMB2, TBX15, CD37, LYZ, TNNC2, INHBB, DMAP1, ATP6V1G2, SAMD4A, SIRPB2, TMEM176B, SUSD2, PRKCB, TTC21A, RDH5, CYTL1, CCN4, DUSP4, GPR4, GZMK, NCOR2, TNFRSF11B, ANXA5, LAT, RABAC1, DGKD, ZAP70, CCDC88A, TAGLN, MGRN1, ACTN1, TMEM26, SH3BGRL, LAMP5, PRKAG3, PHLDB1, NEGR1, PPEF1, KLF9, GUSB, P2RY8, TMT1B, ARL2BP, SCUBE2, BTN2A2, FOXR1, JDP2, ST6GALNAC5, MXRA5, DKK2, TRPC3, GRB10, PLPPR4, LGMN, TMEM176A, HSD17B14, S100A1, FLNA, GALM, SPARCL1, CAP2, ENKD1, MRC1, MRC2, PGPEP1, VMO1, SLAMF9, PRF1, PDCD1, PLPP3, ACTA2, TAMALIN, ERRFI1, RNF220, ZBED3, CISH, HLA-DQB2, NUAK1, DUSP26, AXIN2, SMARCA1, NCF1, SLC25A45, MYLK, C2CD4B, MYL2, CD84, KANK2, DIPK2B, TSPYL5, MCAM, SH2B3, CSF2RA, CSF3R, MFRP, GPR65, ADAMTS4, ARHGAP22, SLAMF8, TASL, IL21R, PRRX1, SOBP, CEMIP2, TP53INP1, CD34, GSDMD, COLEC12, CFAP69, SLAMF1, TRAM2, RHOBTB2, BNC2, KCNE5, ANGPT4, SRPX2, COPRS, GASK1A, MILR1, COMP, RELT, LITAF, ADPRH, GLIPR2, HLA-G, ITGA7, APLNR, DACH1, PI16, RGS5, CELF2, CERCAM, ENC1, LHFPL2, TEK, RDH14, MYBPC1, PPARGC1A, GEM, CACNA1H, KCNK13, SH2D3C, COQ8A, ETS1, UBD, IQGAP2, ZNF22, KDELR3, ABI3BP, PCOLCE, BICC1, LOXL3, P2RX1, SRPX, PTP4A3, CCDC85B, VAMP5, TOMM20L, FSTL1, APOBEC2, ACVR2B, HLA-DPA1, GPC6, LIF, PREX1, ST6GAL1, HLA-DRA, IL10RA, CSGALNACT2, AGAP3, PVRIG, TBC1D2B, CIITA, ARHGEF25, RBMS3, GPR84, GPD1, PLPP4, FBLN1, P2RX3, SLC39A8, ATP6V0D2, MGAT1, FAM107B, CALD1, LOXL1, HEATR9, ZBTB32, PODN, WNT5B, HLA-DRB5, SETDB2, LMOD3, BHLHE22, HCST, TRAF1, TBX2, MSRB3, FTL, LAT2, NGF, THEMIS2, MITF, PXDN, PCDHA1, RIPK2, OSCAR, KCNH4, EPAS1, ADGRL4, SLC2A5, SNAI3, RAB34, WNT2, RNASE6, H2BW2, KCNN3, CYP21A2, KCNMB1, FMOD, RNASE4, SEC31B, CALHM6, MYL6B, COX6A2, CD19, PRAM1, GDPD5, STX2, CPXM1, PTPN5, CD6, PLPP1, ZHX2, LMOD2, CXCL2, PLA2G7, RGS3, TMEM119, CMTM3, SLC39A14, CALU, HCK, UCP2, ARIH2, ANGPTL7, RASSF2, DNAH8, DCHS1, ITGAM, C1orf198, ZEB1, MYCT1, UROD, HAPLN4, MYH7B, MYOM1, KCNJ6, USP51, ITGAX, HLA-DOA, TNN, RARRES1, GPX7, CD53, TBXAS1, LAX1, PGM2L1, C7, PARVG, FUT8, LILRA3, NINJ1, SHC3, RFLNA, CLC, RAMP1, PECAM1, IL15RA, ANK2, CSRNP1, LILRA5, HAVCR2, SATB1, CXCL3, PKD2L1, MEF2C, ILK, IL27RA, KDM8, ARPP21, BIN2, MAP3K12, MSC, RNASE1, DOCK10, C19orf47, IL16, TTN, DIRAS1, IL6, MS4A4A, UACA, TGFBR2, IGDCC4, PRR5, KCTD17, RASSF8, MCRIP1, CMKLR1, C20orf96, ASRGL1, A1BG, RHOQ, TNFRSF6B, HYAL2, CACNG1, ENPEP, FHL1, PRLHR, NME3, LCP1, FOXF1, SUSD1, ENOX1, MAN2A2, ATN1, GATA6, UBA7, TMEM8B, SUMF2, RARRES2, SORBS1, SMCO4, SGTB, SDCBP, TESK1, ADORA1, HLA-A, LYVE1, FAM43B, ICOS, STK17B, HNMT, RARA, ZNF618, ZNF579, CCL5, G0S2, CD4, CSH1, C1orf216, GZMM, TPM2, PARVA, FHOD3, APOLD1, SFRP1, ACO1, ZNF25, HSPB2, FBLN5, HAAO, UNC45B, PHACTR1, BCL2, PTPRM, BMP8A, YPEL1, CCN5, FERMT2, SLC25A35, NR4A3, CKM, RCAN2, HRCT1, ARSL, KIF19, CD8A, SCRT1, DYRK3, WDR81, LGALS13, NINJ2, IGFBP4, ENPP4, LARP6, NRXN2, SMPD1, TDO2, MAGEL2, PTP4A2, TNFRSF1B, QPRT, TWIST2, LSP1, ZNF71, CD163L1, CTSZ, MAP1B, ABI3, TRAF3IP3, BATF, ZBTB20, AXL, MYH3, VASH1, ASGR1, CPZ, HSPB7, KCNE1, ALOX5AP, CCL7, CACNG6, TMEM71, INPP5D, SLC2A10, JAM2, PIK3CG, BCL6B, NPHP4, KCNAB2, OPRL1, CST2, GZMA, SPRY1, MGP, TMEM140, TMEM59L, TMEM156, BEST1, SH3BGR, SERPINA1, ITGB2, TSHZ3, FCGR2B, ST3GAL5, NMRK2, TGFB3, QTMAN, ADARB1, FAM124A, IL17B, DCLK2, MAST2, FBXO32, STAC2, CTSF, C1QTNF1, TCF25, PIP4P2, SOAT1, KBTBD11, DENND5A, GPBAR1, RBPJ, THSD7A, NOD1, PLA2G1B, ARHGAP28, HAND2, CPNE5, BEND6, MTA1, PAK3, MYH1, TIMD4, APOE, COL11A1, RNF130, DDR2, CXXC5, COL6A2, PGM5, LDB3, PHC2, GRIA3, C11orf24, CCDC3, HEXA, ARL6IP5, SNX21, CELA2B, AMPH, SLC16A10, PHLPP2, RBFOX1, SHISA4, PPP1R14A, MTSS2, RUNX1T1, HHATL, PDGFRA, ADGRF5, RAI2, SPOCK2, LST1, LMBR1L, TRIM55, FAM131C, SYNPO2L, DNM3, TNS1, ADGRG5, PPHLN1, IDO1, CYP19A1, SLC40A1, IDO2, MRAS, DTX3, TRPV2, SERPINH1, TCTN3, ZNF843, SH3BP5, GRAP, LYZL1, CCL3L1, SPOCK1, PLOD1, GFI1, NAP1L3, HK3, OR8J3, FHOD1, MTCL3, GPIHBP1, SPACA3, JPH2, WDFY4, MYF6, LCK, FOLR2, CCL19, PTGIR, THBS1, KCNJ5, IGLL1, MRGPRF, LXN, KIF21B, TWIST1, IL6ST, KCNC3, SDC2, CLCN6, PIK3R2, AKAP19, GPC4, ANKRD23, KLF12, TMEM150A, GPR132, TMOD4, RILPL2, ACSM5, STAT4, PDLIM7, PTPRO, CCIN, MGAT4A, DAPK2, COL6A1, C1QA, SUSD3, NR4A1, DNAJC10, FBXL7, STMN2, LIPA, REEP5, LY6H, EFEMP1, NFIB, TSPAN2, STIMATE, FES, FCGR2A, IQCK, POU6F1, CCDC107, MYH2, PLAUR, IGFBP7, DOK6, AEBP1, BTN2A1, TCIRG1, COL4A4, RAB20, DCP1A, CLDN14, SSBP4, FGR, NTM, DEPP1, LRIG1, LYL1, CH25H, IQSEC1, CCL18, EMILIN1, TLR4, TSPAN4, PIK3R5, INPPL1, PAG1, CTSH, SLC41A2, MMD, DRAM1, COTL1, RASD2, TSPAN11, MRPL33, PRSS23, TCF12, IL32, MMP13, CFHR1, KIT, ZSCAN18, LRRC39

Column: pone.0056823.s008.xlsx-Atypical_Low_vs_Others-Gene
Genes (1292): KIR2DL3, ADAMTS2, TENM2, SLC9D1, PTPRG, NID2, CALHM5, BOP1, WDR36, IBSP, LCLAT1, NAV3, HELZ2, BCL2L2, SSR3, HNRNPLL, IL11, PACC1, ZFP69B, PODNL1, GOLIM4, FOXK2, PSMB7, DERL1, CXCL8, PRIM2, EIF5A2, MSN, SHISAL1, HEYL, PSMA1, SLC26A6, DNAJC18, MT1G, SLC38A7, FBXL6, CCT6A, PCSK1, IFI44, MSRB3, NDRG1, EVA1A, MCTS1, CARD10, FOXD2, CCN4, ZHX3, ARHGAP21, SYT12, WDR5, IQCE, ANO1, STARD3NL, BCAT1, AJUBA, WNT7A, AKIP1, GALNT2, ANTXR1, ITPRID2, TOMM34, SH2D5, STAT2, PRXL2C, HEATR1, CREB5, NETO2, FPR2, VCL, FOSL1, MAGEA12, FAM169A, TGFBI, MRPS23, BRPF3, HSPB3, YAF2, RASL11B, RBP1, EDN1, OTUD1, ADM, PAG1, JPH2, TGFBR1, BGN, GTF3C4, CEBPE, PSMA6, ITSN1, LRFN4, FJX1, DENND1A, IL20, LIMA1, AVL9, NOL6, UBIAD1, CHN1, SPIN1, STK32C, FTHL17, GPR176, EPB41L4B, HOXB6, DISP2, CTSC, CHST2, CAVIN3, RASSF8, CENPN, LETM2, PCMT1, SLC7A11, PCDH17, MFSD12, APBB2, TRAPPC6B, FMNL2, PYGL, COL5A2, CITED4, TMEM185B, LRRC59, PRELID3A, NAB1, SLC39A14, CA2, DPP9, CHCHD2, HRH1, USP42, AGPS, PRSS23, SUN3, HSP90AA1, FOLR3, IL24, HUS1, CAV1, DCN, CALD1, GPSM1, KIF16B, LRRC32, MAGEL2, FCGR2A, CHST11, OAF, KANK4, ESM1, PTPN14, SPRR2G, SLC35D1, SLC11A1, RIF1, NRAS, KIF5B, RAB31, CYP27B1, SQLE, DIAPH3, CEMIP2, CXCR1, SLC35F5, MED27, SPOCK1, SOCS3, RAB23, PFDN2, SLITRK1, CSNK1A1L, RIN2, BASP1, SFRP4, IFNLR1, ELOA, PDGFC, QKI, SLC2A1, SLC41A2, ITGA3, BRMS1, CARD18, PWP1, DLX1, CERCAM, NCF2, ZYX, MFGE8, MME, TRMT6, PPP2R5E, CD248, COL4A1, KIF3A, KCNJ15, ARFGAP1, MT1B, PTGFRN, TANC2, SMYD3, PDE4B, USB1, LRP12, OGFOD1, LIMS1, CCL3L1, DSE, FLRT2, NRIP1, STK38L, TOP1MT, APLN, PTBP3, MT1F, PVR, ZFHX3, ENAH, TGFA, ERC1, GTF2F2, ABL2, PELO, METTL5, CARS1, ITGB1, ADAT2, VANGL1, UBQLN1, CDK14, SETD3, SIRT3, KIF13A, STC2, NOX4, RELT, PRPS1L1, RIGI, SEMA4F, WDFY2, CCDC59, STON2, BMP1, SEC22C, GNA12, CSAG1, TCOF1, ITGB3, EIF2S2, MAGEA4, COL1A2, AMPD2, MTDH, IRF6, COL5A1, ZNF354B, BFSP1, WDR4, SGPP1, TWIST1, NTM, NRP2, CDH11, FEZ1, MSX1, DLGAP4, METTL8, PFDN4, AEBP1, SNX10, CHORDC1, ARHGEF15, GFPT2, FCMR, VEGFC, KIF26B, NDRG3, RHOBTB1, YTHDF1, EFNB2, COA6, MMP11, ITGA5, MSANTD3, MSC, BCL2A1, NOL9, B3GNT4, CHEK1, TUBB3, FHL2, GSTO1, DCBLD2, COL4A5, FHOD1, HOXA13, ARTN, TMEM92, F2R, SLC60A2, MAFK, USP6, SLC44A1, LAMC1, CDK6, TOR1AIP1, CD209, PPFIBP1, GLG1, SCG5, NELL2, TTPAL, COL4A2, DHX33, SFXN3, PHC2, APP, LRRC14, IGFBP7, TCEAL9, IRX2, RBM18, TNFRSF12A, SRPX, ZNF557, TMC7, HDIP1, SURF4, HEXB, CTIF, IFIT1, ADAMTS6, OSTM1, TSC22D2, UBE2R2, RIMS3, FERMT2, NEMP2, EXOSC4, BUB1, NRBP2, MTERF3, ASAP1, PPIL1, ROR2, SNX13, POLE4, EHD2, PNPT1, CLMP, ATP11A, WWC2, UBR2, ANO6, GTF2H3, PDPN, BYSL, CHST15, BPGM, PRMT3, GNG10, ELMO3, TPM4, CEACAM19, CDK9, C11orf24, PHLPP2, FBXL18, GLIS3, WNT2, FNDC3B, DSG1, ACOT9, C1orf74, TSPAN2, LUZP1, GOLT1B, LURAP1L, STMN4, SPARC, PTPRK, PLCG1, KRR1, TPD52L2, CHST3, PIP5KL1, FAM177A1, MAD2L2, ANGPTL2, COL6A2, MTHFD2, GLIPR1, LILRA2, IGF2BP2, CIAO1, OR52K2, L1CAM, IFNE, KLHL42, SNAPC2, PLAUR, ASAP2, PRRX2, UGGT1, CSAG2, DUSP3, NSMCE2, COL27A1, KRABD3, CAP1, FBXW2, BRMS1L, PPP2R5B, NCS1, TUBA3C, RGPD6, CHSY1, MOB3B, CDC14C, RHOB, ACSL4, UBE2Q2, CAMSAP2, SLC6A2, TRIO, RRAGC, NEDD4, CFAP157, LGALS1, F2RL1, DNAL1, SLC7A8, TMX1, CAPRIN2, RFLNB, PLK2, DLX4, VEGFA, SPOCD1, CAPZA2, EDIL3, CTSL, CYP26B1, FLRT3, TMED7-TICAM2, BPNT2, PTHLH, PSMA7, PPP1R14B, GALNT10, ADAM12, GREM1, RBFOX2, TRIM36, CDC42BPA, COL11A1, ANTXR2, POLR3A, DUSP10, CNGB1, SCRN1, IKBIP, CDC27, LUM, SERPINH1, FEM1B, IL1B, EN1, TNC, MXRA7, SMS, CEP170, LAMC2, ENTPD7, MPLKIP, STK4, SYNE3, SLC38A6, CCDC88A, CDH13, HSD11B1, TEAD4, TMEM185A, ZFAND3, ANLN, PLAU, MED10, STARD13, PRRG1, EYA3, ALDH1L2, AGO2, DPF1, MPP3, HUS1B, SLC16A1, COL17A1, SLC1A3, AGTRAP, PANX1, BAG2, DYNC1I2, DLL1, CNIH4, ACLY, ARFRP1, ZFAND2A, KTN1, PTDSS1, POPDC3, MED21, B3GALNT2, LRIG2, MPHOSPH6, CFAP251, TLN2, COL8A1, ATP11C, MTFR1, ZNF114, CEBPB, MAP7D3, FST, CTSV, PPP1R14C, HSPH1, ADCY7, ERRFI1, HOXC11, NAGS, CHPF, HTR7, AAGAB, SOX11, ITGBL1, ODF2, DCUN1D3, TGFB1, AP2B1, SLC39A13, ZNF469, DLC1, HSPA12A, DKC1, CLIP4, SLC2A3, RPF2, TATDN1, LIPG, FADS3, CLEC4E, EGFR, VCAN, KLHL7, FSD1L, YKT6, MRPS6, CD109, ZNF593, PRKAB2, EHD4, DIP2C, MTHFD1L, MFAP5, PDE7A, ASCC1, KNSTRN, CCDC3, UPP1, FAM89A, CSNK1E, TMEM184B, PTGS2, B4GALT1, APH1B, PTPN1, MAGEA3, CENPO, CDH3, MARK4, HAS2, LOXL2, MSX2, NXPE3, AQP9, MRPL13, GPX8, HOMER1, STK17B, PROSER2, PMEPA1, CEP57L1, TBX1, RAI14, CNIH3, RRS1, SMOX, RCAN1, SLC25A32, CDKN1A, LNPK, LACTB, PSMG1, RIPK2, INHBA, PGM2L1, TES, OLFM2, SLC7A5, HOXB7, PHLDB1, C17orf67, TEAD1, KRT17, RDH11, DACT1, PHLDA2, GUCY1A2, XPR1, ACVR1, COL3A1, SLC52A2, IVNS1ABP, ETS1, IGF2R, CYTH3, SCHIP1, STX3, DDX18, DDIT4, TSR1, IL13RA2, HTRA1, FAM20C, MAP3K20, SLC39A6, MUCL1, IFT56, MRC1, SLC38A5, CBX3, ID3, MYH9, NTAQ1, CTPS1, HIP1, PLEKHG2, SPEG, CXCL2, TMEM158, INHBB, PSORS1C1, LIMK1, RCN3, LYST, RAB2A, P4HA3, TTYH3, HAUS2, LAMA4, POLR3G, TAF1A, TENT4B, NLK, MYH10, KDELR2, LIMS3, EIF2S1, DYRK3, OLFML2B, CD276, NXPH4, ACTB, ARSJ, LAMB3, CRYBA2, NOCT, GAS1, RAB3IL1, CSF3R, DPP4, FSCN1, CCRL2, USP31, RNASEH1, NAV1, SLC52A1, EXT1, SGTB, FBN2, TOR1B, SMURF2, LYRM4, SUPT16H, IRX4, STRIP2, TUBA4A, JARID2, ATG12, PDLIM4, SLFN12, MXRA5, SPHK1, PUS7, SLC22A1, OCIAD2, UBR5, SNTB2, RHOQ, EIF2AK2, TNFAIP3, PRKAR1B, KLF10, TMEM65, SAMD4A, STX2, UCK2, CLPB, PPHLN1, SCAMP1, IFITM3, P3H1, SERINC2, RGS4, NPTN, NCDN, SLC35B4, TMEM86A, KLHL36, RNF139, RNF2, NFIL3, FNDC1, CAVIN1, MMP1, ASPHD2, RBMS2, OSM, ERF, TOR1A, INKA2, DCUN1D5, RC3H2, POSTN, NT5E, PDCD1LG2, PTPRE, RNF149, TGFB1I1, PLS3, RAP1B, TAF1D, BEND6, GPC6, TUBB2A, MMP12, PTGS1, GJD2, PDIA5, DNAJC25-GNG10, CD151, IFI6, TAGLN, PCDH7, RIMKLB, CCL7, CLIC4, PROP1, NUTF2, PDLIM7, MT2A, FCGR3A, EBNA1BP2, QTMAN, UBTD2, AGRN, MET, COL24A1, ARMC1, CYRIA, PPP4R4, ZNF532, SHC1, MT1M, BAK1, PTX3, PEAK1, AJAP1, DHRS7, SERINC3, CCN1, MMP3, FBXL2, OR1D4, NLRP3, ITGA6, ANKRD27, CTSZ, BFAR, PAIP1, FSTL3, ITGA1, TNFRSF1A, MT1E, WWTR1, HAPLN1, RABGEF1, CAV3, ITGA11, ARMC9, SDC2, VASP, PAQR5, SSH2, SULF1, EREG, ELL, FLNA, RILPL1, AEN, FAM241A, YWHAZ, LDLRAD3, ASPH, AFAP1L2, HSP90B1, IL6, PCDHB11, GGH, TARS1, LZIC, RTN4, LTBP2, DNAJB5, EXT2, GLT8D2, CDYL2, NME7, TREM2, HOXC9, PHLDB2, FURIN, COL13A1, TM4SF19, TTC7B, ATXN1, PRNP, ZSCAN20, SLC31A2, DKK3, ADAMTS4, OSMR, ICAM5, SPRY4, DNAJA1, ZBTB43, INVS, SLC25A22, SNRPB2, PROK2, LPCAT1, LOXL3, NID1, OXTR, NF1, SLC4A3, MDFI, LHFPL2, CSPP1, KIF14, EXTL2, CXCL5, NCBP1, MYL9, DDX60L, SELENOT, NUP155, NAA25, TPST1, TIGAR, STARD4, MMP14, PNO1, SLC12A4, EIF2B2, HAS1, SLC20A1, LARP6, INSIG2, ST3GAL3, COL6A1, CNN1, SET, UBR1, RAB8B, ZNF598, MCAM, GNB4, MLX, TGOLN2, MAP7D1, SDK1, OR4D1, IGFBP6, NR2C1, DUSP14, MORF4L2, DZIP1, ITGB5, LOX, MYO1B, ACTN1, GASK1B, SNX5, B4GALT2, SMAD7, ZNF707, RSAD2, HK2, CDC25B, MAGEE1, IMPDH1, C6orf141, CAMK2N1, POLR2D, CDS2, SPTSSA, MMP10, TPBG, GRP, SSB, SPINDOC, HTRA3, G0S2, CKAP4, ATXN3, EIF3B, MPZL1, AMMECR1L, KDM5B, SAV1, NREP, RGS3, TRPC6, SORCS2, FGF1, ANXA13, MED8, RNF217, NNMT, PTPRJ, MFSD2A, MTMR11, PLOD1, PSMA4, SIN3B, SHB, CORO1C, GPR180, FTH1, FOXN2, PDGFA, MAGEA1, COA7, VPS53, STX1A, FRYL, TIMM17A, FASTKD4, OLR1, EPSTI1, ERG, CCDC86, NUAK1, STRN3, SEC14L2, LCE1F, CYRIB, DOCK4, MEAK7, ISG15, FN1, CDK5R1, L3HYPDH, THBS2, ERCC6, RAB3GAP1, C1orf216, KCNE5, NTMT1, SLC9A1, GJA1, DDX60, P4HA2, LYSET, MYO5A, KLF7, YWHAQ, LPCAT2, FBLIM1, CPXM1, PPIF, PTPN12, HOXC10, CCDC43, GID4, LAMP5, EPPK1, PAM, EMC8, PPP2R3A, PDGFB, ERCC8, RFLNA, BMP2, EMILIN1, AZIN1, PLOD3, TIMP3, RAB11FIP5, SOAT1, MRPL32, SATB2, FEZ2, CIBAR1, TMEM89, STXBP1, ILK, POLR1G, HMGA2, POGLUT2, BNC1, IFI35, AP5Z1, KPLCE, THBS1, SDK2, CHPF2, LGALS8, CSNK1G3, UEVLD, ELOC, MMP13, ENY2, SOST, RIOK2, NUMBL, NIP7, RPS6KA4, ZFYVE9, PJA1, CXCL3, IPO7, HPRT1, CRISPLD2, BMP8A, TEX29, GABPB1, AGPAT4, FLCN, FLVCR1, PARVA, ANPEP, PLEC, THBD, COL6A3, KLK5, CRIM1, RIN1, AMOTL1, DNAJC24, MYADM, MICAL2, GGT5, RGS20, TMED7, ANXA5, TLCD5, SNRNP27, SUPT3H, CCL3, P4HA1, PTK7, CALU, PPEF1, NEFL, VGLL3, FHL3, TMCC3, LRP8, FKBP9, COA8, TTBK2, MT1X, PTK2, MMD, ABCC2, TEX10, MMP9, SERPINE2, SEMA3C, ALDH1B1, LILRA3, CLEC11A, CMTM3, SLC38A2, KLC1, ATL3, RABEPK, EFNB1, DNMT3B, GALNT18, KPNA3, ECI2, CCL27, FAT1, TRIML2, HCRTR1, NEK6, ACTN3, DCBLD1, IGFL2, PUF60, THSD1, SOCS1, LRRC8E, GINM1, DNM1L, LPGAT1, PAK1, POMT2, PTGDR2, MPDZ, SMYD2, AREG, PTPRD, MCTP1, MFAP2, SRPK2, PXDN, LDHA, NANOS1, EXOSC6, CREG2, WDR54, ELAVL2, PXDC1, RBM41, MTMR2, LRRC17, COL10A1, ESF1, SLAMF9, CYS1, CCN2, MRGPRX3, KDELR3, SKIL, CCT7, GRIA3, ENPEP, IRS1, CCDC93, NRP1, OR52K1, FHOD3, LHX1, EXTL3, QNG1, RBMS1, YIPF5, SPPL2A, PDGFRB, DAPK3, SLC25A51, GLI3, SUGT1, TAF2, TPM2, TSHZ3, RNF152, GNPNAT1, FZD2, DBN1, PEDS1-UBE2V1, SIRPA, RTKN, DOCK5, VKORC1, GPR4, FGD6, ARC, SRP19, C3orf52, TMSB10, PNP, LPAR3, RBBP5, DUSP6, RRAS2, PCYT1A, TWIST2, SNAI2, MIB1, FSTL1, PRM2, GEM, HYCC1, ACAN, PLPP4, BATF3, TTL, PGM3, SEC23A, DRAP1, COL12A1, QSOX2, CSGALNACT2, ITGAV, SPAG9, CARD19, KCNE4, KIFC3, KLHDC10, MT1A, FOXD1, FEM1C, SPON2, GALNT6, MARVELD1, TM4SF5, VMA21, HAPSTR1, TMEM87B, RGS2, DGAT1, VCPIP1, MRGBP, C1QTNF6, MEF2D, REEP3, ENC1, PALLD, H4C12, ADAM17, TPM1, UBE2V2, COLGALT1, SMTN, NCLN, ATP6V1H, LAMA3, NRG1, EMP3, PKM, EIF1AD, HOMER3, SERPINE1, PALM2AKAP2, EDNRA, COPZ2, SDCBP, GPR161, FXYD5, NLN, GNB1, STC1, CD44, APCDD1L, BLTP3B, STK3, ELFN2, MACF1, CD274, ARHGEF7, SMIM3, LFNG, TMEFF1, KATNAL1, HIF1A, PHF14, POFUT1, CLEC4D, SHANK2, SLC3A2, MYO10, LRRC42, PLSCR3, WNT3, LRRC8C, H4C11
